Paper: PMC9913520
Gene lists read by software from the paper's tables and supplementary files (Rummagene). Names were converted to human gene symbols, whatever the organism studied; row order is not kept.

Column: cancers-15-00699.nxml--BPH-1_Protein_Fold-Change
Caption: co-culture, two were increased in CAFs but not NPFs: PRKDC and GBA (Figure 3C, **Table 2**)  Fibroblast protein fold-change in co-culture. Top differentially regulated proteins in CAF cells in BPH1 co-culture compared to monoculture (>twofold-change in either direction and p < 0.05) compared to NPF in BPH-1 co-culture vs. monoculture. Data are displayed as mean fold-change of raw protein intensity from mass spectrometry measurement ± SD from three biological replicates and p-value calculated from Student’s t-test comparing monoculture and co-culture. * p < 0.05, ** p < 0.01ProteinSRSF7PRKDCHIST1H4AHIST1H2AJGBAMYL12ARPS27ATAGLNCLIC4RAB5AMGST1MARCKSCNN3HSPB1CALD1ITGAV
Genes (16): TGFB1 VIM NDRG1 TGM2 MVP ANXA6 FN1 SCD STOM FTL LGALS1 ACAT2 CTSB GLS FAM114A1 PSME2

Column: cancers-15-00699.nxml--Fibroblast_Protein_Fold-Change
Genes (16): PRKDC ITGAV CNN3 CLIC4 H4C1 MARCKS MGST1 HSPB1 RPS27A GBA1 H2AC14 CALD1 MYL12A SRSF7 TAGLN RAB5A
